Paper: PMC8789642
Source: Rummagene, which extracts columns of genes from supplementary tables. Genes are given as human symbols even where the study used another organism, and not in the table's order.

Column: 10565_2021_Article_9657.nxml--Cluster
Caption: the role of HOX genes in the normal and tumor microenvironment (Bhatlekar et al. 20**1**)  The role of HOX genes in the development of human cancerOncogenic HOX genesHOXA clusterHOXA10HOXA13HOXB clusterHOXB3HOXB4HOXB5HOXB7HOXB8HOXC clusterHOXC8HOXC9HOXC10HOXC11HOXD clusterHOXD4HOXD9HOXD11Tumor suppressor HOX genesHOXA5HOXD8HOXD13HOX genes with both oncogenic and tumor suppressor activityLung cancerHOXA9Cervical cancer, cutaneous squamous cell carcinomaHOXA11Glioblastoma, breast cancerGastric cancerHOXB13Colorectal cancerColon cancer, hepatocellular carcinoma, cholangiocellular carcinoma
Genes (20): HOXB4, HOXA10, HOXA5, HOXD13, HOXD8, HOXC10, HOXB7, HOXD4, HOXA9, HOXA11, HOXD9, HOXB3, HOXB5, HOXC8, HOXC11, HOXA13, HOXB13, HOXD11, HOXC9, HOXB8

Column: 10565_2021_Article_9657.nxml--Deregulated
Genes (13): HOXA13, HOXB9, HOXC6, HOXC9, HOXA5, HOXD8, HOXA10, HOXA9, HOXA11, HOXC8, HOXB13, HOXB7, HOXC10
